Paper: PMC11788552
Source: Rummagene, which extracts columns of genes from supplementary tables. Genes are given as human symbols even where the study used another organism, and not in the table's order.

Column: dmj-2024-0139-Supplementary-Table-5.xlsx-Sheet1-Unnamed_1
Genes (169): ABO, AKAP6, ANK1, ANKH, ANKRD55, AOC1, AP3S2, ARAP1, ARL15, AUTS2, BBIP1, BCAR1, BCL11A, BDNF, BEND3, BNIPL, BOP1, BRAF, CDKAL1, CDKN1B, CEBPB, CEP120, CEP68, CLEC14A, CMIP, CRHR2, CRY2, CYTH1, DGKB, DMGDH, DTNB, EMSY, ETS1, ETV1, FAF1, FAIM2, FAM234A, FBRSL1, FOLH1, FOXA2, FTO, GCKR, GDAP1, GLI2, GLIS3, GNAS, GNPDA2, GPSM1, GRB10, GRB14, HAUS6, HIVEP2, HMG20A, HMGA2, HNF1B, HNF4A, HSD17B12, IGF2BP2, IKZF2, IRS1, ITGA1, ITPR2, JAZF1, JMJD1C, KCNH7, KCNU1, KLF14, KLHL42, KSR2, LAMA1, LCORL, LINGO2, LONRF1, LPL, LRFN2, LTK, LYPLAL1, MACF1, MAP2K5, MAP2K7, MAP3K11, MAST2, MBNL1, MLX, MNX1, MOB1B, MRPS30, MTNR1B, MYO3A, MYO5C, NF1, NFAT5, NOTCH2, NSD1, NUS1, OLFM4, PDGFC, PEPD, PGM1, PIK3R1, PLEKHA1, PNPLA3, PPARG, PPP3CA, PRC1, PROX1, PTCH1, PTEN, PTGFRN, PXK, QKI, RAI1, RALY, RASGRP1, RBM6, REPS1, RGMA, RGS17, RNF6, SCD5, SEC16B, SGCG, SINHCAF, SLC12A8, SLC22A3, SLC2A2, SLC30A8, SLC35D3, SLC9B1, SMARCAD1, SPG7, SPRY2, SRGAP2, ST6GAL1, STEAP1, STRBP, TCF7L2, TET2, TFAP2B, TFRC, TLCD3B, TLE1, TLE4, TMEM154, TMEM18, TP53INP1, TRAF3, TRIM66, TRPS1, TSPAN8, UBAP2, UBE2E2, USP3, VEGFA, VWA5B1, WDR11, WFS1, WSCD2, YWHAH, ZBED3, ZBTB20, ZC3H4, ZFHX3, ZMIZ1, ZNF169, ZNF236, ZNF257, ZNF281, ZZEF1
